Paper: PMC11064399
Gene lists read by software from the paper's tables and supplementary files (Rummagene). Names were converted to human gene symbols, whatever the organism studied; row order is not kept.

Column: 13287_2024_Article_3716.nxml-Table_1-Gene
Genes (13): MMP7, HGF, SLC43A2, PGR, GAPDH, PRL, IL6R, VEGFA, VEGFC, HOXA10, LTBP1, GREM2, IGFBP1

Column: 13287_2024_Article_3716.nxml-Table_2-Upregulated_genes
Genes (23): PTGES3L-AARSD1, CHAC1, STBD1, CEMIP, KCNC4, SLC16A6, SCUBE3, SLC43A2, CCL2, LTBP1, SLC6A9, DDIT4, KRTAP1-5, MRPS14, UCP2, BEST1, HYPK, PCK2, MLEC, GREM2, VEGFC, ADM2, BDKRB1

Column: 13287_2024_Article_3716.nxml-Table_2-Downregulated_genes
Genes (28): ERRFI1, PPARA, ANKRD1, TGFB2, CDC25A, CD68, IL6R, GBP3, RP2, KBTBD8, ISY1-RAB43, TDG, TUFT1, PPP1R3B, SCHIP1, PAG1, PALM2AKAP2, COBLL1, PLK2, BMAL1, DDAH1, NAP1L5, SKP2, GCNT2, NCR3LG1, FAM47E-STBD1, ALDH1A1, RPS10-NUDT3
